Source: Rummagene, which extracts columns of genes from supplementary tables. Genes are given as human symbols even where the study used another organism, and not in the table's order.

Genes (1474): ABCF1 ABHD17A ABI3 ABLIM1 ACAA2 ACRBP ACTB ACTG1 ACTN1 ACTN4 ACTR2 ACTR3 ADAM10 ADAM8 ADAR ADCY7 ADD1 ADGRE5 ADGRG1 ADH5 ADRB2 ADRM1 AGK AGTPBP1 AGTRAP AHNAK AIF1 AKAP13 AKAP17A AKAP19 AKNA AKR1C3 AKT1 ALKBH7 ALOX5AP ANAPC11 ANKRD11 ANKRD44 ANP32A ANP32B ANTKMT ANXA1 ANXA2 ANXA4 ANXA5 ANXA6 AOAH AP2A1 AP2M1 AP2S1 APBB1IP APLP2 APMAP APOBEC3C APOBEC3G APOL6 AQP3 ARAP2 ARF1 ARF5 ARF6 ARFGAP3 ARHGAP15 ARHGAP18 ARHGAP25 ARHGAP26 ARHGAP30 ARHGAP9 ARHGDIA ARHGEF1 ARHGEF3 ARHGEF9 ARID4B ARID5A ARID5B ARL14EP ARL4C ARL5A ARL6IP1 ARL6IP5 ARLN ARMH1 ARPC1B ARPC2 ARPC3 ARPC4 ARPC5 ARPC5L ARRB2 ASAH1 ASCL2 ATG12 ATM ATOX1 ATP1B3 ATP2B1 ATP2B4 ATP5F1B ATP5F1C ATP5F1E ATP5IF1 ATP5MC3 ATP5ME ATP5MF ATP5MK ATP5PF ATP5PO ATP6V0B ATP6V0C ATP6V0D1 ATP6V0E1 ATP6V1D ATP6V1F ATXN1 AURKAIP1 B2M B3GALT4 B4GALT1 BACC1 BANF1 BATF BAX BAZ2B BBLN BCAP31 BCL11B BCL2 BCL7C BEX2 BEX3 BEX4 BIN2 BIRC3 BLOC1S1 BRD2 BRK1 BSG BST2 BTF3 BTG1 BTN3A1 BTN3A2 BUD31 BZW1 C11orf21 C12orf57 C12orf75 C18orf32 C1D C1orf162 C1orf174 C1orf21 C1orf56 CA2 CABIN1 CALM1 CALM3 CALR CAMK4 CANX CAP1 CAPG CAPN1 CAPN12 CAPN2 CAPNS1 CAPZA1 CAPZB CARD16 CARHSP1 CARS1 CASK CASP1 CASP4 CAST CAVIN2 CBLB CBR4 CBX6 CCDC107 CCDC12 CCDC28B CCDC69 CCDC85B CCDC88B CCDC88C CCL3 CCL3L1 CCL4 CCL4L2 CCL5 CCM2 CCND2 CCND3 CCNDBP1 CCNI CCNL1 CCPG1 CCR1 CCR7 CD151 CD160 CD164 CD2 CD226 CD244 CD247 CD27 CD28 CD2BP2 CD300A CD320 CD3D CD3E CD3G CD4 CD40LG CD44 CD47 CD52 CD53 CD55 CD6 CD63 CD69 CD7 CD74 CD81 CD82 CD84 CD8A CD8B CD99 CDC14A CDC42 CDC42EP3 CDC42SE1 CDK13 CDK2AP2 CDKN2D CEBPD CELF2 CEP78 CFAP36 CFL1 CFLAR CHCHD2 CHD9 CHMP2A CHMP4A CHMP7 CHST12 CHST2 CIAO1 CIAO2B CIB1 CISD3 CKLF CLDND1 CLEC2B CLEC2D CLIC1 CLIC3 CLN3 CLTA CLTB CLU CMC1 CMTM6 COMMD4 COMMD7 COMMD8 COMT COPE COPS6 COPS9 COPZ1 CORO1A CORO1B COTL1 COX17 COX4I1 COX5A COX5B COX6A1 COX6B1 COX7A2 COX7B COX7C COX8A CRIP1 CRTAM CSK CSNK1D CST3 CST7 CSTB CTBP1 CTBP2 CTDSP1 CTNNBIP1 CTSA CTSC CTSD CTSW CTSZ CX3CR1 CXCR3 CXCR4 CXXC5 CYB561D2 CYBA CYBC1 CYC1 CYCS CYFIP2 CYLD CYRIB CYTH1 CYTH4 DAD1 DAPP1 DBI DBNL DCTN3 DCXR DDIT4 DDOST DDX39A DDX46 DDX5 DEK DENND2D DERL1 DERL2 DGKA DGKD DGKZ DHRS7 DIAPH1 DIP2A DNAJB11 DNAJB14 DNAJC1 DNAJC3 DNAJC8 DNM2 DNPH1 DOCK2 DOK2 DRAP1 DSTN DTHD1 DTNBP1 DUSP1 DUSP2 DUSP23 DYNLL1 DYNLT1 DYRK2 EBP ECH1 EEF1A1 EEF1B2 EEF1D EEF1G EEF2 EEIG1 EFHD2 EHMT1 EIF2S3 EIF3E EIF3G EIF3H EIF3L EIF4A1 EIF4B EIF4G3 EIF5A EIF6 ELOB EMB EMC3 EMP3 ENO1 ENSA EOMES EPB41 EPHX2 ERBIN ERGIC1 ERN1 ETFA ETS1 EVI2B EVL EZR F13A1 F2R FASLG FAU FBL FBXO11 FBXW5 FCER1G FCGR3A FCMR FCRL6 FDPS FERMT3 FEZ1 FGFBP2 FGL2 FGR FIBP FKBP11 FKBP1A FKBP5 FKBP8 FLI1 FLNA FLOT1 FLT3LG FMNL1 FNIP1 FOS FOXN3 FOXO3 FOXP1 FTH1 FXYD5 FYB1 FYN G6PD GAB3 GAPDH GAS7 GATA3 GATAD1 GATAD2A GBP4 GBP5 GCHFR GET3 GFOD1 GFUS GHITM GIMAP5 GIMAP6 GIMAP7 GK5 GLCCI1 GLIPR1 GLIPR2 GLRX GLRX5 GLTP GLUL GNAI2 GNAS GNB2 GNG11 GNG2 GNG5 GNLY GNPTAB GOLGA4 GOLGB1 GP1BB GP9 GPATCH8 GPR155 GPR171 GPR183 GPR65 GPS2 GPX4 GRAP2 GRK2 GRK6 GSAP GSN GSTK1 GSTP1 GTF3A GTF3C1 GUK1 GYG1 GYPC GZMA GZMB GZMH GZMK GZMM H1-10 H2AC6 H3-3A H3-3B HCLS1 HCST HDDC2 HELB HELZ HENMT1 HERPUD1 HEXD HINT1 HIPK2 HLA-A HLA-B HLA-C HLA-DPA1 HLA-DPB1 HLA-DRA HLA-DRB1 HLA-E HLA-F HMGN3 HMOX2 HNRNPA1 HNRNPA2B1 HNRNPA3 HNRNPAB HNRNPF HNRNPH1 HNRNPK HNRNPM HOPX HSH2D HSP90AA1 HSP90B1 HSPA5 HSPB1 HVCN1 ICAM3 ID2 ID3 IDH2 IDH3B IDI1 IDS IER2 IER3IP1 IFI16 IFI27L2 IFI35 IFITM1 IFITM2 IFITM3 IFNAR2 IFNGR1 IGF2R IGFBP4 IGFBP7 IKZF3 IL10RA IL18R1 IL18RAP IL2RB IL2RG IL32 IL6R IL6ST IL7R ILK ILKAP INPP4A INPP4B INPP5D IQGAP1 IQGAP2 IRF1 ISG15 ISG20 ITCH ITGA4 ITGA6 ITGAL ITGAM ITGAX ITGB1 ITGB1BP1 ITGB2 ITGB7 JADE1 JAK1 JAKMIP2 JARID2 JPT1 JTB JUN KAT6B KCNAB2 KDELR2 KDM5A KIAA2013 KIF2A KLF2 KLF6 KLHDC4 KLRB1 KLRC1 KLRC2 KLRC3 KLRC4 KLRD1 KLRF1 KLRG1 KLRK1 KMT5B KPNB1 KRTCAP2 LAG3 LAIR1 LAIR2 LAMP1 LAMTOR1 LAMTOR2 LAMTOR4 LAMTOR5 LARP7 LASP1 LAT LAT2 LCK LCP1 LDHB LDLRAP1 LEF1 LEPROTL1 LGALS1 LILRB1 LIME1 LIMS1 LITAF LLGL2 LMAN2 LMO4 LNPEP LPCAT1 LPGAT1 LPP LRP10 LRPAP1 LRRFIP1 LRRN3 LSM2 LSM3 LSP1 LTB LTBP3 LY6E LYAR LYN MACF1 MAD2L2 MAF MAF1 MAL MAML2 MANF MAP1LC3B MAP2K2 MAP3K1 MAP3K7CL MAP4 MAPK1 MAPRE1 MAPRE2 MARCKSL1 MATK MAX MBP MCRIP1 MCTP2 MCUB MDFIC MED15 MEF2A METRN METRNL MGAT1 MGAT4B MGST3 MIA2 MIB2 MIDN MIEN1 MIF MIS18BP1 MLEC MLH3 MLLT6 MOB1A MOB3A MPG MPLKIP MPP1 MRPL14 MRPL52 MRPS6 MSN MT-ATP6 MT-ATP8 MT-CO1 MT-CO2 MT-CO3 MT-CYB MT-ND1 MT-ND2 MT-ND3 MT-ND4 MT-ND4L MT-ND5 MT-ND6 MT2A MTPN MTSS1 MTURN MVD MXD4 MXRA7 MYBL1 MYC MYDGF MYH9 MYL12A MYL12B MYL6 MYL9 MYO1F MYO1G MYO9B MYOM2 MZT2A NAA38 NABP1 NACA NAP1L1 NARF NAXE NCALD NCAM1 NCF1 NCKAP1L NCOA1 NCOA4 NCOR1 NCOR2 NCR1 NCR3 NDFIP1 NDUFA1 NDUFA12 NDUFA13 NDUFA3 NDUFA6 NDUFAF8 NDUFB10 NDUFB2 NDUFB3 NDUFB7 NDUFC2 NDUFS2 NDUFS6 NDUFS8 NEDD8 NEDD9 NELL2 NFATC2 NFKB1 NFKBIA NHERF1 NHLRC3 NIBAN1 NICOL1 NKG7 NLRC3 NME2 NMUR1 NOG NOP10 NOP53 NOSIP NOTCH1 NPM1 NPRL2 NRDC NRGN NSA2 NSD3 NSMCE1 NT5C NT5C3A NTPCR NUCB2 NUCLEOLIN NUDT22 OASL OAZ1 ODC1 OFD1 OGT OPTN ORAI1 ORAI2 ORMDL2 OSBPL5 OST4 OSTF1 OTULINL OXNAD1 P4HB PABPC1 PABPC4 PABPN1 PAG1 PARK7 PARP14 PARP15 PARP8 PASK PATL2 PAXX PBXIP1 PCID2 PCMTD1 PCNX4 PCSK7 PDAP1 PDCD4 PDE3B PDE7A PDGFD PDIA3 PDIA6 PDLIM1 PDLIM2 PEBP1 PEPD PET100 PEX2 PF4 PF4V1 PFDN5 PFN1 PGAM1 PGLS PGRMC1 PHACTR2 PHF20 PHKB PHPT1 PICALM PIK3IP1 PIK3R1 PILRB PIM1 PIM2 PIN1 PIP4K2A PITPNC1 PKN1 PLAAT3 PLAAT4 PLAC8 PLCB1 PLCG2 PLCL2 PLD3 PLEK PLEKHA1 PLEKHF1 PLEKHG3 PLP2 PNKP PNN PNRC1 POFUT4 POLR2F POLR2G POLR2J POLR2K POLR2L POLR3GL POMP PPA1 PPBP PPIA PPIB PPP1CA PPP1R12A PPP1R14B PPP1R15A PPP1R18 PPP1R2 PPP2R2B PPP2R5C PPP3CA PPP4C PPP6R1 PRDM1 PRDX1 PRDX5 PRDX6 PRELID1 PREX1 PRF1 PRKACB PRKAR2B PRKCA PRKCB PRKCH PRMT2 PRPF38B PRR13 PRR5 PRR5L PRSS23 PSAP PSD4 PSENEN PSMA2 PSMA4 PSMA5 PSMA6 PSMA7 PSMB1 PSMB10 PSMB2 PSMB3 PSMB6 PSMB8 PSMB9 PSMC3 PSMD13 PSMD8 PSME1 PSME2 PSTPIP1 PTGDR PTGDS PTGER2 PTGER4 PTK2B PTMS PTP4A2 PTPN12 PTPN18 PTPN2 PTPN22 PTPN4 PTPN6 PTPN7 PTPRA PTPRC PTPRE PUF60 PXN PYCARD PYHIN1 QKI RAB11FIP1 RAB1B RAB27A RAB29 RAB2A RAB37 RAB5C RAB5IF RAB8A RAB8B RAB9A RABAC1 RABGAP1L RAC1 RAC2 RACK1 RALBP1 RALGDS RALY RAP1B RAP2A RAP2B RAPGEF1 RAPGEF6 RASA3 RASAL3 RASSF1 RASSF4 RB1CC1 RBM3 RBM39 RBM8A RBX1 RCAN3 RCBTB2 RCN2 RCSD1 RECQL REEP5 REL RER1 RETREG1 RFTN1 RGCC RGS10 RGS18 RGS19 RGS3 RHOA RHOC RHOF RHOG RIC3 RICTOR RILPL2 RIN3 RIOK3 RNASEH2C RNASEK RNASET2 RNF125 RNF126 RNF166 RNF167 RNF169 RNF181 RNF19A RNF213 RNF7 RNPEPL1 RNPS1 RO60 ROCK1 ROMO1 RORA RPA2 RPE RPL10 RPL10A RPL11 RPL12 RPL13 RPL13A RPL14 RPL15 RPL17 RPL18 RPL18A RPL19 RPL21 RPL22 RPL22L1 RPL23 RPL23A RPL24 RPL26 RPL27 RPL27A RPL28 RPL29 RPL3 RPL30 RPL31 RPL32 RPL34 RPL35 RPL35A RPL36 RPL36A RPL37 RPL37A RPL38 RPL39 RPL4 RPL41 RPL5 RPL6 RPL7 RPL7A RPL8 RPL9 RPLP0 RPLP1 RPLP2 RPS10 RPS11 RPS12 RPS13 RPS14 RPS15 RPS15A RPS16 RPS17 RPS18 RPS19 RPS19BP1 RPS2 RPS20 RPS21 RPS23 RPS24 RPS25 RPS26 RPS27 RPS27A RPS28 RPS29 RPS3 RPS3A RPS4X RPS4Y1 RPS5 RPS6 RPS6KA1 RPS6KA3 RPS6KA5 RPS7 RPS8 RPS9 RPSA RRAS2 RRBP1 RSL1D1 RSRP1 RTF2 RTN4 RUFY1 RUNX2 RUNX3 S100A10 S100A11 S100A4 S100A6 S100PBP S1PR1 S1PR5 SAMD3 SAMD9 SAMD9L SAR1A SARAF SARNP SASH3 SAT1 SATB1 SBK1 SCAND1 SCLT1 SCP2 SDF2 SDF2L1 SDF4 SEC11A SEC11C SEC14L1 SEC61B SEC61G SELENOK SELENOS SELENOT SELL SELPLG SEPTIN11 SEPTIN2 SEPTIN6 SEPTIN7 SERBP1 SERF2 SERINC5 SERPINB1 SERPINB6 SERPINB9 SESN1 SESN3 SET SETX SFT2D1 SGSM3 SH2D1A SH2D1B SH2D2A SH3BGRL SH3BGRL3 SH3BP1 SH3BP2 SH3BP5 SH3GLB1 SH3YL1 SHFL SIGIRR SIK3 SIPA1 SIRT2 SIRT7 SIT1 SKAP1 SKAP2 SLA SLAMF6 SLAMF7 SLC15A4 SLC20A1 SLC25A11 SLC25A39 SLC25A45 SLC38A2 SLC39A10 SLC4A7 SLC75A1 SLFN12L SLFN13 SLFN5 SLK SLTM SMAD2 SMAD7 SMAP2 SMARCE1 SMCHD1 SMDT1 SNAP29 SNF8 SNRPB SNRPG SNTB2 SNX10 SNX3 SNX5 SOD1 SPARC SPCS2 SPCS3 SPG11 SPINT2 SPN SPOCK2 SPON2 SPPL2A SPTBN1 SPTSSB SQSTM1 SRGN SRI SRP14 SRP19 SRPK2 SRSF11 SRSF3 SRSF9 SSBP2 SSBP3 SSBP4 SSNA1 SSR4 ST13 ST3GAL1 ST8SIA4 STARD3NL STAT1 STAT4 STK10 STK17A STMN3 STOM STUB1 STX17 STX7 STX8 SUB1 SUGP2 SUMO1 SUN2 SUPT20H SUPT4H1 SUSD3 SYK SYNE1 SYNE2 SYNGR1 SYNRG SYPL1 SYTL1 SYTL2 SYTL3 SZRD1 TACC1 TADA3 TAF7 TAGAP TAGLN2 TAOK3 TAP1 TAPBP TARS3 TBC1D10C TBCB TBX21 TC2N TCEAL8 TCF25 TCF7 TCIRG1 TDG TES TESPA1 TEX264 TFDP2 TGFB1 TGFBR1 TGFBR2 TGFBR3 THEM4 THEMIS THOC3 THRAP3 TIGIT TIMCC TIMM13 TIMP1 TINF2 TLE1 TLE4 TLN1 TMA7 TMBIM4 TMBIM6 TMC8 TMCO1 TMED10 TMED2 TMED9 TMEM109 TMEM123 TMEM14C TMEM160 TMEM179B TMEM181 TMEM204 TMEM208 TMEM238 TMEM258 TMEM35B TMEM50A TMEM59 TMEM63A TMEM9B TMIGD2 TMSB4X TNFAIP8 TNFRSF18 TNFRSF1A TNFRSF1B TNFRSF25 TNFSF10 TNFSF12 TNFSF14 TOB1 TOMM20 TOMM5 TOMM7 TPI1 TPM1 TPM3 TPM4 TPST2 TPT1 TRA2A TRABD TRABD2A TRADD TRAF5 TRAPPC1 TRAPPC10 TRAT1 TREML1 TRIM56 TRIM8 TRIR TRPV2 TSC22D1 TSC22D3 TSEN54 TSHZ2 TSLIG1 TSNAX TSPAN32 TSSC4 TTC16 TTC38 TTC39C TUBA1B TUBA4A TUBB TUBB1 TUBB4B TUT7 TXK TXN TXNDC17 TXNIP TYROBP UBA52 UBB UBC UBE2E3 UBE2F UBE2I UBE2L3 UBE2L6 UBE2M UBL5 UCHL5 UCP2 UHMK1 UPF3A UPP1 UQCR11 UQCRB UQCRQ UROS USB1 USP28 USP34 USP47 UTRN UTS2 UXT VAMP5 VAMP8 VASP VAV3 VCL VIM VPS26A VPS4B WAS WDR1 WDR45 WDR83OS WHAMM WIPF1 WSB1 XAF1 XBP1 XCL1 XCL2 XRCC5 YPEL1 YWHAB YWHAH YWHAQ YWHAZ ZAP70 ZBP1 ZBTB16 ZBTB38 ZBTB44 ZBTB7A ZDHHC24 ZEB2 ZFAND6 ZFP36L1 ZFP36L2 ZFPM1 ZNF207 ZNF276 ZNF302 ZNF428 ZNF600 ZNF652 ZNF92 ZNHIT1
Column: Table_5.xlsx-Sheet1-Table_S5_Marker_genes_of_T_cell_subsets_identified_by_scRNA-seq
Caption: subset (inflammatory monocytes) expressed a high level of S100A8, S100A9, and S100A12 (Figures 2C–E, **Supplementary Table 4**)  Click here for additional data file

Paper: PMC8795627 (part 2 of 2)
